Source: Rummagene, which extracts columns of genes from supplementary tables. Genes are given as human symbols even where the study used another organism, and not in the table's order.

Genes (17): CACNA2D1, CHRM2, CRHR2, EREG, GRIA3, GRIN2A, GRK5, IFRD1, KCNJ3, KCNK2, MAF, MAPK14, NGF, NOS1, NTSR1, P2RX2, TAC1
Column: v1.xml-Table_2-GENE

Genes (6): CAMK4, CHRM2, GRK5, HTR2A, IFRD1, NR3C1
Column: v1.xml-Table_3-GENE

Paper: PMC3268684
